Source: Rummagene, which extracts columns of genes from supplementary tables. Genes are given as human symbols even where the study used another organism, and not in the table's order.

Genes (11): MGMT, BTBD10, NEMP1, SPAG9, GPR63, DDX17, ARNT, ZNF721, PACS1, RAI14, YTHDF2
Column: zjv5302.nxml--Gene
Caption: of defined genes, while only 3 of the lines possessed integrations in intergenic regions (**Table 2**)  Summary of HIV provirus integration sitesSKT11RAI14TMEM194ANAePACS1ARNTDDX17GPR63YTHDF2ZNF721BTBD10MGMTSPAG9

Paper: PMC4934743
